Paper: PMC4086139
Source: Rummagene, which extracts columns of genes from supplementary tables. Genes are given as human symbols even where the study used another organism, and not in the table's order.

Column: gku435.nxml--TF1
Caption: We tested COUGER on 20 pairs of paralogous TFs (Table **1**)  Pairs of paralogous TF with high-quality ChIP-seq data for the K562 cell line in ENCODEJUNBETS1GABPAJUNDMAX**CJUNCEBPDTAL1
Genes (7): SP1 NFYA E2F4 MAX ATF1 MAFF GATA1

Column: gku435.nxml--TF2
Caption: We tested COUGER on 20 pairs of paralogous TFs (Table **1**)  Pairs of paralogous TF with high-quality ChIP-seq data for the K562 cell line in ENCODEJUNBETS1GABPAJUNDMAX**CJUNCEBPDTAL1
Genes (8): E2F6 MXI1 ATF3 NFYB MAFK SP2 JUND GATA2

Column: gku435.nxml--TF1_1
Caption: We tested COUGER on 20 pairs of paralogous TFs (Table **1**)  Pairs of paralogous TF with high-quality ChIP-seq data for the K562 cell line in ENCODEJUNBETS1GABPAJUNDMAX**CJUNCEBPDTAL1
Genes (6): ETS1 ELF1 CEBPB JUNB BHLHE40 FOS

Column: gku435.nxml--TF2_1
Caption: We tested COUGER on 20 pairs of paralogous TFs (Table **1**)  Pairs of paralogous TF with high-quality ChIP-seq data for the K562 cell line in ENCODEJUNBETS1GABPAJUNDMAX**CJUNCEBPDTAL1
Genes (6): JUNB JUND ETS1 GABPA CEBPD TAL1
